Paper: PMC10765319
Gene lists read by software from the paper's tables and supplementary files (Rummagene). Names were converted to human gene symbols, whatever the organism studied; row order is not kept.

Column: mmc2.xlsx-bulkRNA_DE_PIM_TKD_6h-symbol
Caption: both time points and regulated in the same direction (Figures 3A and 3B and **Table S1**)  Table S1. DE genes of PIM TKD, bulk RNAseq, related to Figure 3
Genes (68): ABT1, ARHGEF5, ARHGEF6, ARL15, ARSB, ATXN1, BBC3, BCAP31, CD82, COL27A1, COQ8A, CPEB4, CREB5, CSF2, CTAGE8, CTSB, CXCL10, CXCR5, DTX3L, ENTPD2, FAM186B, FKBP5, GBP1, GBP5, HID1, IFI44L, IRF1, KCNJ15, KCNQ4, KLHL5, KLHL6, LOC400499, LRRC8B, MALT1, MAPKAPK5, MROH6, NACC1, NBPF6, PARP12, PDE4B, PHLDB1, PIK3C2B, PIM1, PIM2, PIM3, PTPRM, R3HDM2, RORA, SAMD9L, SMIM10L2A, SOX7, ST3GAL3, STING1, STMN1, TBX21, TMCC2, TMEM229B, TMEM71, TNIP3, TPM4, TRIO, TRMT61B, TXK, WDR70, XIRP1, XYLT1, ZBTB40, ZC3H12D

Column: mmc2.xlsx-bulkRNA_DE_PIM_TKD_24h-symbol
Caption: both time points and regulated in the same direction (Figures 3A and 3B and **Table S1**)  Table S1. DE genes of PIM TKD, bulk RNAseq, related to Figure 3
Genes (51): ABT1, ACSL6, ALPK2, ANKRD44, APBB2, ARHGEF5, ARID1B, ARL15, ARSB, ATP2B4, ATXN1, BCAP31, CCL4, CD82, CMIP, COL27A1, COL5A2, CRTAM, CSF2, EPHA4, GALM, IL3, LRRC8B, MAPKAPK5, MLLT3, NKIRAS1, NTN1, PHLDB1, PIM1, PIM2, PIM3, PINX1, PKIG, QTMAN, R3HDM2, RAD50, RSAD1, SOX7, SPTBN5, ST3GAL3, TLN2, TNFRSF9, TRIO, TRMT61B, TTC28, TXK, WDR70, WWOX, XIRP1, YEATS2, ZBTB40

Column: mmc3.xlsx-scRNA_DE_Scr_vs_PIM-_6h-gene
Caption: of PIM TKD samples at 6 h. See also Figures S4 and S5 and **Table S2**  Table S2. DE genes of PIM TKD, scRNAseq, related to Figure 4
Genes (95): APOL6, ARL4C, BCAP31, CCL20, CCND3, CCR7, CD28, CD3G, CD44, CD48, CD82, CD83, COL6A3, CSF1, CTSB, CXCL8, DTX3L, DUSP2, EEIG1, EI24, ELMO1, ENC1, ERO1A, ETS1, FKBP5, FOSL1, FTH1, FURIN, GADD45A, GADD45B, GBP1, GBP4, GBP5, GEM, GPX4, HAPLN3, HDAC7, HECA, HIVEP3, HNRNPLL, IDI1, IER3, IL2, IL23A, IRF1, IRF8, IRF9, JAML, KDSR, KLF10, KLHL6, KPNB1, LEF1, LRRC8B, LTA, LTB, MAPKAPK5, MAT2B, NACC1, NFKBID, NR4A1, PARP14, PDCD4, PFKP, PILRB, PIM1, PIM2, PIM3, PRMT1, PRPF40A, PSMB9, RAPGEF1, REL, RGS1, RIPOR2, RORA, SGK1, SLC7A5, SNX9, SOD2, STAT1, TAP1, TAP2, TBKBP1, TBX21, TCF7, TNF, TNFRSF9, TRAF1, TRMT112, TRMT61B, TTC3, XIRP1, ZC3H12D, ZFP36L2
